Paper: PMC8883049 (part 1 of 2)
Source: Rummagene, which extracts columns of genes from supplementary tables. Genes are given as human symbols even where the study used another organism, and not in the table's order.

Column: Table_2.xlsx-Sheet1-TARGET
Caption: Click here for additional data file
Genes (1298): WEE1, TREH, RIPK2, HLCS, RCE1, EGLN3, CYSLTR1, SLC22A6, ADRA1D, CCR5, SLC1A1, SCD5, ERBB4, PCNA, PHKG2, SSTR2, CSNK1G2, P2RY1, RBBP9, EGLN2, HTR1E, F2, EPHA2, ACACB, KLK7, RXRG, DPP4, MYLK, GCKR, DOT1L, LIMK1, MMP12, ADAM17, NOD1, LGMN, DNTT, NAMPT, MGMT, BRD4, FADS1, NOX4, HLA-DRB1, NPEPPS, OGT, SLC9A1, CYP2C9, RARA, GLB1, GABRA3, SORT1, TUBB3, CDC45, IGFBP6, CTSD, GABRA5, PTPRA, BDKRB2, AKT1, EIF2AK3, BAD, MMEL1, FUT7, KDR, TRPV4, CYP1B1, NUDT1, MAP3K5, SLC33A1, KLK5, CYP2D6, PIK3CG, CES1, STK3, USP13, SLC1A3, PLA2G4A, PPP1CA, ESRRA, SETD2, SLC6A2, KCNJ1, GC, PSMB1, F12, SLC28A2, CDK6, TACR1, CETP, NAT1, ROCK2, EHMT2, MCHR1, RIPK3, ODC1, LGALS7, PPM1B, TNKS2, APEX1, TRPA1, KDM4A, MAP3K7, POLA1, ENPP1, AURKB, PHF8, MAPK8, SF3B3, DHFR, ATR, POLK, GABBR1, TAOK1, CSNK2A2, STK36, GAA, SAE1, ELAVL1, SLC16A1, SLC19A1, DRD5, NR4A1, PTPN22, CDK8, MGAM, PRKCB, STK16, TGFBR2, XIAP, AKR1C2, GCGR, PTGDR2, ACP3, ALPG, DRD3, HSP90B1, HTR5A, HSP90AB1, SCD, GPBAR1, PDE1B, SIRT3, GNPAT, VEGFA, P2RY6, PREP, CA4, CTSG, HLA-DRB3, STK33, CXCL8, ROS1, RNPEP, PCSK7, CAMKK2, MAP3K8, GIPR, GLS, ALOX5AP, TAS2R31, FABP3, FLT3, ADORA2B, PLG, CCKBR, NQO2, MDM2, GALR1, NTRK1, RAC1, SLC29A1, CDK1, PDE3B, PLK1, PDE4C, SELL, RET, AKR1B1, GLUL, DTYMK, NRAS, DAPK1, XDH, NCEH1, TOP1, GHRL, PTP4A3, NOTUM, KCNN3, UGCG, THRB, ICAM1, MAPK9, CHEK2, GSK3B, TK2, PIP4K2C, EIF4A1, PON1, ADAMTS4, SOAT2, GLRA2, PROKR1, SELE, DNMT3A, CPN1, CALM1, EGLN1, TDP2, ECE1, CSF1R, GLI2, IDH1, FOLR2, DYRK1B, BIRC3, CASP6, CA2, ADAM33, ESRRB, EIF2AK1, C3AR1, CISD1, FKBP4, PSMG3, MAP2K2, CDC42, CTRC, PER2, ALDH1A1, MST1R, KIF11, ERN1, PABPC1, GRM2, SMARCA4, HTR6, CDC25C, ADRA2C, ZAP70, SIGMAR1, PDPK1, SQLE, SIRT2, MAP3K14, NR1H3, RASGRP3, SLC6A4, DNASE1L3, PRMT3, GRM3, PPIB, SRD5A1, KDM6B, PTPN1, KDM3A, QRFPR, ATM, VRK2, MAPK12, FPR1, TLR8, QPCT, HSPA1A, IGFBP4, SREBF2, FGR, PTPN2, HPSE, PDE7A, SLC5A7, ALOX15, CSNK1A1, HPRT1, PGR, RARS1, CYP2A6, SLC10A2, ME1, P2RY4, SLC46A1, CSNK2A1, RXRA, PNMT, CA3, F11, NISCH, KCNK2, UCHL1, IDE, F7, KMT5A, CAD, BMP4, OXTR, PITRM1, KAT2B, AHR, NPC1L1, IDO1, PDE11A, PDK1, STAT3, GPR119, TRHR, IMPDH2, CTNNB1, HRH2, RARB, PGK1, PDE1A, PIM2, MTTP, KDM4B, IKBKE, SELP, OTC, MAPK14, HCAR3, DYRK1A, AMD1, ACACA, PHLPP2, SPHK2, RXRB, CTSV, ERAP2, PPP2CA, MBD2, GALR2, S1PR5, KDM5A, FLT1, GBA1, PARP1, PTK6, PTPRG, PTGER4, ALDH5A1, PLA2G7, RHOA, EZR, FGFR3, C1R, HSD11B2, FURIN, POLL, CALCA, DUT, NGFR, PTK2B, HIF1AN, PARP3, CHEK1, KDM5B, PLAU, ARG1, MARK2, MAP2K3, MMP7, HSD17B3, SCN9A, SCARB1, PTPN11, LGALS4, NR1I2, ERAP1, CPT1A, CTSZ, PLAT, ANPEP, ADH1C, CDK4, NTSR2, HTR4, AVPR1A, MMP2, PRKCH, LDHB, PRKCD, TLR7, TRPV3, GRK1, CEL, STS, ESRRG, PDE5A, PDYN, PYGB, PIM1, FBP1, AAK1, SLC5A4, MMP3, MAP2K1, AMPD1, ADRB2, GDA, MAP3K11, AKT2, LGALS1, HIPK2, CYP26A1, STK17B, CILK1, MMP14, MC4R, SLC5A1, FUCA1, TKT, AGPAT2, COQ8B, MGAT2, ADRA2B, PRKD2, CHRND, HTR1D, SLC5A11, CPT1B, HSP90AA1, KMO, AXL, RPS6KA5, PTGDR, SLK, GPR18, LIPC, SCN2A, FCGR1A, ADRB3, PDE10A, CECR2, ALOX15B, LIPA, CHRM1, CCR2, PDK2, CCNT1, NAAA, PAK2, LYN, HTR3A, CSK, CASP1, BAZ2A, KDM5C, EPHX1, GPR35, EPHB4, HDAC7, TGM2, CXCR4, HSD3B2, HDAC2, KDM4D, CLK2, MKNK1, SLC15A1, STK26, CYP17A1, TPMT, PRKACB, NR1D1, NR1I3, PIK3C2G, S1PR1, POLB, PRKCA, TLR9, HDAC10, NR5A1, CHRNA4, FKBP5, CYSLTR2, AMPD3, CA6, FOLH1, NEK2, NMT1, DPP7, TTL, BCL2L1, GLI1, BCL2A1, HPGDS, USP10, GGH, F13A1, MMP13, CA9, PDE8B, MERTK, KDM4C, PI4KB, ABAT, DHODH, IGFBP3, PDE4D, SCN5A, RAF1, MMP15, SRM, HAO1, CD38, KISS1R, BRD9, NEU4, ITGAL, PTGER2, NPY1R, LYPLA1, RPS6KA4, CASR, NOX1, GSTA1, CHRM3, TBXAS1, GRIN2B, GYS1, PARP2, EPHX2, BMP1, ACVR1B, GRIA2, MPG, AGTR1, KNG1, DPP9, TEK, TDP1, PDE4A, MAG, DRD1, HRAS, DDO, TRPV1, PPARG, RGS8, NR3C1, PIN1, TACR2, LIPE, FFAR2, SGK1, CARM1, PRSS1, FGF2, POLD1, ATIC, HNF4A, CHUK, BACE2, BRPF1, FABP1, ACE, PPIA, GRM1, OXER1, HDAC6, CAMK2D, HIPK4, LIG1, CDC25B, PLA2G6, FGFR4, CDA, TRPM8, APOB, PRKACA, HSD17B2, CYP1A2, HCAR2, EPRS1, GRIK3, GNRHR, KLK1, ADRA1A, PSMB5, DNM2, MAPK10, PSMB8, LDLR, LTA4H, CASP7, CASP2, NPY5R, PTGES2, HTR1B, PLA2G2D, MMP26, CA5A, MAPKAPK5, PLA2G5, HSD11B1, LARS1, MC1R, ERCC5, PKN1, ESR2, CYP27A1, P4HTM, MLX, MDH2, ULK1, NOS2, ABCC1, PI4KA, PHOSPHO1, EDNRB, CCR9, BDKRB1, PGGT1B, GABRA1, TGFBR1, F9, LSS, PDE9A, ADH1B, CBX4, USP1, DCTPP1, PTGER1, PLA2G2C, CPB2, VARS1, MMP9, KDM4E, NPY4R, HTR1F, AKR1B10, LIMK2, CYP2C19, CA13, PLA2G10, PPARA, MAPKAPK2, RNASE1, CHRM4, CYP11B2, DGAT1, GRIK1, CDK2, YWHAG, PRKAA1, CA14, ITK, KCNH2, GAK, PRKCI, CPB1, TRAP1, RORC, AURKC, NOS1, AKR1C3, MAP3K1, HDAC5, GRM6, HTR2A, AURKA, TH, PIK3C3, ADH4, JAK3, NPY2R, MAPK13, HEXB, CCR3, PEPD, PLEC, NPFFR1, PAM, MAOB, PRCP, GHSR, NEU2, ACP1, ADK, PRKG2, GRM4, TNK2, GRM7, GART, SLC22A2, GABRA2, FPR2, MMP10, MGLL, MAPT, IGF1R, NEU3, CFTR, ACHE, IL2, CA7, CAPN9, GABRR1, CALCRL, ASNS, PTPRF, CCNA2, CYP19A1, EP300, TOP2A, MARK1, MDM4, BRD3, RARG, EBP, GRK7, RORA, SERPINE1, FABP4, GRIA1, MAP3K9, TGM1, NFKB1, IGFBP1, ENPP2, BIRC2, DNM1, HTR1A, GRM5, P2RX7, HCRTR1, SYK, FRK, CYP1A1, XPO1, DHCR7, MAPK11, RPS6KA2, HSPA5, CENPE, MAST3, TTK, PIK3CA, JAK1, HMGCR, CLK4, CDC7, BBOX1, HSF1, IGFBP5, AMPD2, ACLY, ST3GAL3, PDK4, TYRO3, FAAH, ADRA2A, JMJD1C, DYRK2, HAO2, SLC10A1, RPA1, DAO, PTK2, FFAR1, TAOK3, CYP24A1, GSR, NTSR1, BRAF, TRPC6, EZH2, HRH1, CAMK2B, NFKBIA, CD22, PIK3CB, LRRK2, ACKR3, IGFBP2, HIPK1, HLA-A, IKBKB, OPRK1, LAP3, EPHA8, CFD, CREBBP, OPRL1, ADAMTS5, PLA2G2A, PRSS3, NR0B2, ULK2, KLK2, EPAS1, NAE1, TK1, SLC28A3, SI, TYR, ALOX5, JAK2, PPM1A, NQO1, GSTM2, KCNN4, NLRP3, AR, CSNK1D, CTRB1, IMPDH1, PSEN1, TBXA2R, ADRB1, ABCB1, OGA, PAK1, HRH4, HDAC9, BCHE, FASN, AKR1C4, BMPR1B, AMY2A, BMX, ALDH3A1, FYN, DSTYK, FLT4, ELANE, GPER1, GRIA4, HK2, GALR3, PDGFRA, PDE4B, TNNI3K, CBR1, TUBB1, NPFFR2, CTSH, TYMP, G6PD, RIPK1, SLC2A1, MAP3K12, GRIK2, HSD17B14, FEN1, CLK3, MTNR1B, SMARCA2, TGFB1, MAPK3, PDE7B, UTS2R, PGF, MAP2K4, PGC, PIK3CD, TACR3, HSPA8, TMIGD3, KDM1A, PLA2G4B, PTPN6, AMY1A, IRAK4, GRPR, PPP5C, DAGLA, RPS6KA1, GLP1R, RAPGEF4, CACNA1C, MELK, HDAC3, RBP4, GLO1, AVPR2, PRKCE, ABHD6, RAP1A, CDK5, EPHA1, TNIK, F2R, PNP, PRMT6, MME, SLC47A2, TPO, HDAC11, CACNA2D1, GPR88, SSTR4, SOAT1, MMP1, NPBWR1, ABCC9, BRD2, BMPR1A, TNKS, CTSC, MAP4K4, CTSK, ITGA4, BIRC5, FAP, RPS6KB1, F3, MLNR, MTNR1A, HCK, TRPC3, VCP, SLC37A4, PDE6A, SLC18A3, MMP8, PLK3, PANK3, PDF, LNPEP, ECE2, BRS3, PTPRS, CTSA, ENTPD2, PDE3A, RPS6KA3, FABP5, NOD2, KIT, EHMT1, GAPDH, TXK, METAP1, HDAC1, PTPA, TYMS, KCNN1, PLA2G1B, DUSP1, CYP11B1, METAP2, KCNK9, PPP1CC, GCG, SHH, GRIN1, ALOX12, PRF1, MPI, NOS3, BACE1, ESR1, NR1H2, PYGM, FGFR1, BLK, NFE2L2, TMPRSS15, LGALS3, PRMT8, CHRNA7, ADORA1, SIRT1, FKBP1A, PTGS1, RELA, PTGFR, MCL1, SLC18A2, EIF4E, NUAK1, BCL2, QDPR, TAOK2, APP, MAP3K20, DUSP3, MPO, THRA, CNR2, FCER2, PDE2A, MIF, HTT, ADH1A, PIM3, CYP26B1, ENPEP, KYNU, GPR84, SLC6A3, GPR17, ATP12A, NTRK2, ABL1, DAPK3, CES2, C5AR1, SERPINA6, PRMT1, EDNRA, EPHA7, VDR, INSR, CTSB, AKR1C1, ITPR1, NR5A2, CDKL5, KAT2A, SLC13A5, G6PC1, CASP3, MAN1B1, NEK1, PTPRB, EPHA5, PTPRC, SLC22A12, F2RL3, ERBB2, FTO, MMP16, SLC6A12, HSD17B7, RGS4, IRAK1, CA5B, NADK, OPRD1, VCAM1, CD81, SLC1A2, TRPS1, FOLR1, MEN1, SGPL1, MAPK1, JUN, LYPLA2, SLC6A9, OGFRL1, S1PR4, CYP51A1, UQCRB, P2RY11, ALK, ADCYAP1R1, CYP2B6, PRKDC, ADORA3, GSTK1, MOGAT2, HEXA, PTGES, ABL2, KEAP1, SLC7A5, MAK, ILK, GRB2, CCR8, EPHB3, CA1, CHRM2, PAK4, ALDH2, COMT, CTSS, HTR7, P2RY12, SLC47A1, SNCA, ATP1A1, ALPL, ADAM10, KDM2A, P2RX3, CPA3, NEK6, SRD5A2, PTGIR, BCAT2, CDC25A, IARS1, AGTR2, NAALAD2, CTBP2, HRH3, ASAH1, GRK6, PDK3, FUT4, BTK, PIP5K1C, GPR55, TDO2, SLC6A1, GPR139, ACVRL1, PGD, GLRA1, GCK, ACE2, FDFT1, DGAT2, RORB, SPHK1, TERT, CPA1, CSNK1G1, HSD3B1, ICMT, PYGL, COXFA4, PTGER3, PBRM1, KCNN2, LGALS9, UPP1, PPARD, ROCK1, CPT2, CXCR2, EIF4H, PMM2, MET, ADRA1B, SLC27A4, HIF1A, PPIG, RASGRP1, TNFRSF10A, CHRM5, LDHA, MPEG1, IL1B, SMO, PTGS2, PLAA, GUSB, SLC5A2, PLK4, AHCY, CAPN2, STAT1, EPHA6, NR1H4, KCNA5, TNFRSF1A, MTOR, TNF, CCKAR, MC5R, TSPO, CYP3A4, EIF1B, PFKFB3, CASP8, ALB, HTR2B, DRD2, SCN10A, SETD7, LIPG, FGF1, CLK1, BCL2L2, TTR, PDE1C, HMOX1, BAZ2B, FABP2, PKM, IL6, PDCD4, KLKB1, MMP25, HTR2C, CXCR3, TBK1, PRKCZ, REN, SLC8A1, FDPS, MKNK2, LPL, STK10, EIF2AK2, UBLCP1, LCK, F2RL1, DAPK2, PRKCQ, CRHR1, S1PR3, YES1, CDK13, DPP8, LTB4R, CTSL, HDAC4, PDE6D, EPHB2, HDAC8, ADCY10, KCNK3, ACVR1, PTAFR, CASK, GSTP1, CACNA1B, SHC1, PDGFRB, AOC3, MAOA, MC3R, EPHB1, PRKCG, ST6GAL1, ABCB11, EGFR, ADORA2A, ADA, POLH, TYK2, TLR4, CXCR1, GRIK5, DNMT1, LGALS8, CHIA, CAPN1, PAOX, CBFB, PPID, RNASE2, CNR1, PLCG1, YARS1, NMUR2, CCR4, GRK2, FPGS, OPRM1, DRD4, SLC6A15, ANO1, MAP2K7, CHRNA3, MAN2A1, MMP17, PORCN, HPGD, KCNMA1, MALT1, SHBG, FFAR4, GBA2, EPHA4, TRPM2, P2RY2, NTRK3, NR3C2, PARP10, CBX7, SLCO1B1, STAT6, SRC, POLM, GRM8, HCRTR2, ADCY1, CMA1, CDK7, CTSF, CNOT7, HSD17B1, POLG, CA12, CDK9, RPS6KB2, UGT2B7, ABCG2, ADCY5, HK1, EPHA3, S1PR2, PIK3R1, STAT5B, GSK3A, MTAP, F10, CCR1, TAAR1, IL6ST, KCNA3, PPP2R5A, AKR1A1

Column: Table_4.xlsx-Sheet1-TP53
Caption: Click here for additional data file
Genes (85): HSF1, SLC1A5, NQO1, PCBP1, PTGS2, YAP1, NOX1, SOD1, ALOX15, IDH2, ATM, SLC38A1, ALOX12, CISD1, UBA52, EIF4A1, HFE, KEAP1, ZEB1, NOX4, GLS2, HIC1, IFNG, BECN1, SQSTM1, ABCC1, ALOX5, HAMP, LCN2, ABCG2, FADS2, MAP1LC3B, FDFT1, TGFB1, HSP90B1, ELAVL1, MTR, NFE2L2, NCOA3, BAX, HMGCR, ZFP36, AKR1C3, ACACA, CBS, EGLN1, IL6, EPAS1, ACSL4, PHKG2, ABCB6, SLC3A2, PGD, CCL5, CRYAB, SMAD4, TFRC, ATF4, UBB, HMOX1, ACTB, HSPB1, JUN, PRNP, NR5A2, STAT3, SLC11A1, G6PD, PEBP1, FBXL5, SP1, TFAP2A, HIF1A, SAT1, TFAP2C, AKR1C1, FOXM1, SRI, DPP4, ATG5, MYC, ATP6V1A, DECR1, JAK2, CD44

Column: Table_1.xlsx-Sheet1-gene
Caption: Click here for additional data file
Genes (201): VMA12, ATP6V1H, HSF1, MCOLN1, STEAP3, ATP6V1D, SRI, ATP6V1G2, CUL1, TFAP2A, SLC1A5, VDAC2, TP53, ALOX15, ATP6V1B2, ATP13A2, ATP6V0A1, PHB2, ATG7, CBS, ATP6V0C, SLC7A11, AIFM2, KEAP1, FADS2, ACADSB, ACTB, IDH2, CISD1, CAND1, SAT1, TTC7A, NFS1, UBB, MTF1, BACH1, ALOX5, ATP6V0D2, PCBP1, AKR1C3, ZFP36, ATP6V0E1, SLC46A1, SP1, HMGCR, SLC39A14, GSS, NOX4, GCLM, NCOA4, HPX, NMB, MYC, CCL5, ATF3, ALOX12, EMC2, PGD, FTH1, ZEB1, UBC, ATP6V1C2, YAP1, ATP5MC3, JUN, RPS27A, NFE2L2, ACSL3, HFE, ABHD12, MAP1LC3B, HEPHL1, NQO1, ATP6V1E1, UBA52, NCOA3, STEAP2, STAT3, ATP6V0A2, ABCC1, NEDD8, ACO1, FDFT1, VDAC3, ATF4, IFNG, VMA22, AKR1C1, GLRX3, HMOX1, ATP6V1G3, PTGS2, TFR2, ABCG2, SLC22A17, NOX1, NUBP1, ATP6V1F, SLC11A1, HMOX2, MT1G, ATP6V0E2, G6PD, HSBP1, DPP4, SMAD4, FTMT, BOLA2B, NOX5, PRNP, MTR, BECN1, CD44, GOT1, LPCAT3, NR5A2, TGFB1, ATG5, GLS2, LTF, JAK2, CYBRD1, AKR1C2, ALAS2, SQLE, SLC38A1, ACACA, SLC11A2, HAMP, SLC3A2, GPX4, NDFIP1, EPAS1, DLD, BAX, GPT, BOLA2, SKP1, FTHL17, SOD1, ATP6V1G1, SLC40A1, TCIRG1, FLVCR1, ACSL4, PEBP1, ATP6V1E2, ATP6V0A4, HEPH, ERFE, FXN, CHAC1, HSP90B1, LCN2, FOCAD, ABCB7, TF, GCLC, SQSTM1, BMP6, SCARA5, HJV, CFL2, ATP6V1B1, RPL8, CS, EIF4A1, GDF2, IL6, VIT, SLC39A8, CP, HIF1A, HIC1, FBXL5, PCBP2, ATP6V1A, ATP6V1C1, ABCB5, TFRC, HSPB1, ELAVL1, ATP6V0B, CRYAB, SLC6A9, TFEB, IREB2, ATP6AP1, NEDD4, FTL, DECR1, TFAP2C, FANCD2, ABCB6, ATP6V0D1, PHKG2, TMPRSS6, FOXM1, ACSF2, EGLN1, ATM

Column: Table_3.xlsx-Sheet1-TERM
Caption: Click here for additional data file
Genes (1301): GRM6, S1PR2, MAP3K14, CHEK2, CYSLTR1, CALCA, BAZ2B, TEK, SLC22A2, PLA2G2C, GPR35, CCNA2, KDM4E, POLB, SRD5A1, NOS3, DNMT1, IL6, HSPA8, PAK1, CTSL, C1R, MGAM, FFAR1, EPRS1, HCRTR1, QPCT, QRFPR, CILK1, CASK, KDR, GRM2, STK17B, PGR, NR4A1, PPM1A, P2RY2, PHKG2, MDH2, EIF4A1, IGF1R, HRAS, PDE8B, GRM8, APEX1, ADCY10, BCL2L1, ADRA1A, NPY2R, PLAA, NFKBIA, RARB, AR, PTPN22, NTSR1, MMP2, DYRK1B, NOS2, MPO, BDKRB1, SLC5A11, TAOK3, PABPC1, ADRA2A, POLK, ESRRA, PIM1, PPIG, ERBB2, HDAC11, LYPLA2, PIN1, GRIN2B, OGT, CHRNA7, C3AR1, PIK3CG, CAMKK2, PTPRA, P2RY12, PLA2G4B, ICAM1, BMPR1A, TUBB3, ADAM33, MAP2K7, CCKBR, ITK, GPR17, DRD4, ECE2, GLI1, NAALAD2, CA12, SLC13A5, CHRM4, MAPKAPK5, RPS6KA5, DAPK2, PGD, NR5A2, MGMT, P4HTM, MTOR, RCE1, KCNK9, TAOK1, IL6ST, DUSP1, MC3R, TRPM8, CTSA, AGPAT2, PDK4, TBK1, HLCS, COXFA4, GRK2, SLC1A1, CDA, SSTR4, GGH, TPMT, CDK6, PRKCH, KCNH2, CACNA1B, MST1R, GLS, BMP1, PIK3C2G, HCRTR2, MAPK3, EPHA1, EPHB3, PCSK7, TDP1, GNPAT, PARP3, PDPK1, TYR, CCR5, S1PR3, SLC8A1, PTPN11, RPS6KA4, CDKL5, USP1, NAAA, S1PR5, AMPD3, ARG1, CD22, FOLH1, UGT2B7, UGCG, CPN1, CTSV, BMP4, DAPK1, ENPEP, TRPA1, CHIA, POLD1, GSK3A, TLR7, GLRA2, GPR119, CAD, DHFR, CYP3A4, VRK2, SLC10A1, EBP, STS, FKBP4, PIK3CD, PGK1, JAK3, PRKCG, HCK, CDK2, FFAR4, VDR, TRPV3, TRHR, PNP, PIP5K1C, AGTR2, RAPGEF4, GLP1R, HTR6, SETD2, GRB2, MAP3K11, SCARB1, GPBAR1, MAP2K2, CYP2A6, MMP12, BRS3, CSF1R, MAPK12, CDK7, STK36, CNR2, ADRB2, DOT1L, TREH, AKR1A1, IMPDH2, AMY2A, LIMK1, PDE5A, CAPN1, MMP8, CDC42, TOP1, DPP4, IDH1, KDM5C, LGALS9, TGM1, MAP4K4, TAS2R31, GLB1, HSP90AA1, MAPK14, FBP1, CYP1B1, PTGS2, CES2, MGAT2, BMX, NEK6, ESR1, CXCL8, PRKCZ, IL1B, HK2, CTRC, CETP, PIK3C3, HSD17B2, HDAC9, AMD1, TBXAS1, HSF1, KCNK2, HPRT1, TUBB1, ESRRB, TK1, ERBB4, HEXB, FKBP1A, GRM5, RET, CYP27A1, KCNK3, SF3B3, EDNRA, EGLN1, VEGFA, HTR4, NMT1, IMPDH1, MAPK10, CDK4, CDK9, CDC7, LYPLA1, LDLR, DGAT2, TGM2, HRH1, RAC1, HRH4, F7, SLC15A1, F2R, STAT1, MAP3K20, FTO, P2RX3, F2RL1, ACVR1, SGPL1, SETD7, TRPS1, FURIN, AVPR2, RELA, AKR1C4, GHSR, DHODH, ATP12A, DYRK2, GBA1, PTK6, TNK2, F3, GSTM2, PRCP, PDE1A, NOD1, CA13, SLK, CALCRL, LTA4H, HAO1, CCR4, DPP7, IL2, TACR3, RNASE2, NEU2, RASGRP3, BACE2, HTR1F, TAOK2, HSD11B1, CA2, PITRM1, NPFFR1, ABAT, INSR, SLC6A2, NR3C2, CASP2, RPS6KA2, SLC6A9, VCAM1, EHMT1, CSNK1A1, KDM4A, HIF1A, PAM, GRK7, PPP2R5A, PTP4A3, CTSB, KCNJ1, NR1H4, CCNT1, TDO2, CYP24A1, GLUL, CHRND, P2RX7, SLC1A3, CHRNA4, NR1I2, AKR1B10, FADS1, AMY1A, CPT1A, EGFR, GUSB, JAK2, BTK, CHRM2, RORB, MGLL, STAT3, CXCR2, CTSS, CFTR, MLX, NR1I3, HSD17B14, TTL, FCGR1A, GCG, RARA, HIPK4, HDAC6, NR1H2, OPRK1, IDO1, KDM2A, HDAC3, PRKDC, CTNNB1, HLA-DRB1, DRD1, PDE4C, TTK, HMOX1, SCN10A, MAP3K8, ACVRL1, MAOB, HDAC4, TGFBR2, GPR55, THRA, FOLR2, MAK, SLC28A3, TLR9, PANK3, BCAT2, CYP2D6, FPR1, HPSE, ACP1, EGLN2, F10, NPY4R, ICMT, MEN1, PRKCI, SI, MMP7, GABRA1, TYMP, SMARCA4, KIF11, CASP3, STK10, BCL2L2, GSK3B, SYK, NTSR2, WEE1, PTGIR, NMUR2, KYNU, CLK3, TRAP1, BCL2A1, MKNK1, CPA1, MAPK11, PDYN, FABP3, GC, TERT, ADRA2B, IGFBP2, MALT1, TLR8, BRD2, TYRO3, PSEN1, HTR5A, YES1, SCN2A, CDK5, HSPA5, CSNK1G2, BRD9, ADCY5, SIRT3, SORT1, PRMT1, LNPEP, MYLK, PSMB1, ADAM10, GAA, FLT3, KDM5B, HSP90AB1, GPER1, THRB, PIK3R1, NAT1, MAP3K9, GRM7, TMIGD3, GRIA2, HSP90B1, GAPDH, PTGER2, RNASE1, SOAT1, TRPC3, PIM2, FGFR4, SLC5A4, FABP2, PRKCA, CYP2B6, HSD17B7, CD38, HPGD, MMP3, GRPR, COQ8B, DAGLA, IARS1, MARK2, F11, PLA2G6, CDC25A, KCNMA1, LRRK2, TNF, PON1, TNFRSF1A, PTGDR, CTSG, TXK, PTGER1, PPP1CA, HDAC2, CCR3, TNIK, ALOX12, PDK2, KIT, AKR1C2, ELAVL1, AOC3, F12, GLO1, ABCB11, ALDH3A1, KDM4D, CASP7, PDE10A, BCHE, UPP1, MMP25, IGFBP1, TACR2, ERCC5, SLC18A2, GRIN1, IGFBP4, MOGAT2, TACR1, SLC16A1, AKR1B1, DNMT3A, ADRA2C, PKN1, AVPR1A, PRKACA, PRKD2, PTAFR, NEK1, PTK2B, KMO, CPT2, HCAR3, KCNN3, PARP2, GRIA4, MMP26, HTR2C, FGF2, P2RY6, PTGES2, NGFR, PIP4K2C, NTRK1, CTSZ, PYGL, ACVR1B, HTR3A, PLK1, MET, CHEK1, CYP11B2, STK26, SLC33A1, PRKCD, GABBR1, NTRK2, ADH1A, AAK1, RASGRP1, PIK3CB, FGFR1, AURKA, SGK1, HTR1E, NOD2, KDM3A, PRKCE, TOP2A, CCR9, SLC27A4, AURKB, PDE2A, KCNN1, QDPR, NFE2L2, EPHA3, EZH2, TGFB1, EPHX2, GDA, ANO1, GRM3, ATR, MPG, CACNA1C, NCEH1, UQCRB, UBLCP1, APOB, CAMK2B, PCNA, ESR2, PHLPP2, FLT4, MME, ALDH5A1, RPS6KB1, MMP10, PLEC, KISS1R, HRH3, PPID, CA5B, FDFT1, PHF8, LIPA, SLC7A5, EPHA2, HTR7, TRPV1, GCK, HMGCR, FYN, PDE3A, YWHAG, PTGS1, CXCR1, CA6, SOAT2, FABP5, GCKR, ALOX15B, PTPN1, RXRG, POLA1, ROCK2, PRKAA1, RNPEP, PPARA, GPR84, ADORA2A, NADK, LGALS1, EHMT2, SLC5A1, TPO, DCTPP1, STK3, KLK2, CARM1, OGFRL1, NRAS, C5AR1, PTPA, CAMK2D, GLI2, YARS1, GRK6, LGALS4, PI4KA, FUT4, CENPE, IGFBP5, NAE1, ABL1, ST3GAL3, HDAC1, BRAF, TH, MMP14, BRPF1, HTR1D, G6PD, FLT1, KNG1, GABRA3, NPC1L1, SHBG, EDNRB, KLKB1, RBBP9, RIPK3, CTRB1, PDE3B, SQLE, AXL, POLM, ALDH1A1, BCL2, SCN5A, FAP, MTNR1B, EGLN3, HTR1A, PER2, FKBP5, S1PR4, LTB4R, HDAC10, ITGA4, DNM2, NEK2, OXER1, EIF2AK1, CLK4, XPO1, ACE2, HTR1B, ACACB, HDAC7, GRIK2, GPR139, ULK2, SHC1, MAN2A1, NR0B2, CSNK2A2, CYP11B1, LPL, NR1H3, MMP16, PFKFB3, PLA2G2A, PPP5C, AURKC, SLC46A1, RPS6KA3, HRH2, TYMS, DRD3, ACLY, IRAK1, MDM2, RHOA, ATIC, LIPE, FAAH, PTPRG, KLK7, LSS, TMPRSS15, EPHA4, BAD, ESRRG, TAAR1, CCKAR, SLC22A12, PPIB, KAT2A, PLA2G2D, DGAT1, HIPK1, PI4KB, CDK8, NR3C1, LYN, GRIK5, SPHK1, FUCA1, ABHD6, PLA2G7, ADCYAP1R1, FGF1, PLAT, METAP1, FCER2, MTAP, ATP1A1, LDHA, TDP2, NAMPT, CTSC, SELP, PRSS1, PEPD, PPP2CA, CSNK1G1, PLAU, FPR2, PKM, DHCR7, SREBF2, ACE, SLC6A4, EIF1B, RAF1, NQO1, CYP51A1, CA3, EPHA7, SELE, FGR, CASP1, PDE9A, SERPINE1, FOLR1, UCHL1, BRD4, MAP3K1, CHUK, SERPINA6, SCN9A, MAP3K5, CA1, PDK1, CYP26A1, RXRA, PIK3CA, PDE4A, BLK, PRKG2, MC5R, JMJD1C, OTC, LIG1, HEXA, MC1R, CREBBP, KLK5, NISCH, ABCC1, CASP8, KDM6B, PPIA, ST6GAL1, SLCO1B1, AHCY, SNCA, CXCR3, EIF4H, DUT, ERAP1, SIGMAR1, HSD11B2, HIF1AN, PLA2G10, ADORA1, MAPK9, HK1, NOTUM, PTGES, GPR18, AKT1, NPEPPS, HLA-DRB3, RIPK1, DPP8, EPHA8, TSPO, GRIK3, PTPN6, G6PC1, EPHB4, PARP10, ALDH2, PSMB5, TKT, PLK3, NEU4, HIPK2, PGC, GSR, SLC37A4, ADORA2B, RXRB, PTPRS, BIRC5, CPT1B, PMM2, MAPKAPK2, GRIA1, STK33, LGALS7, CHRM5, ERAP2, KDM4C, MERTK, PARP1, BMPR1B, P2RY1, ERN1, MMP15, ADAM17, CACNA2D1, PTGDR2, PDE4B, HDAC5, HNF4A, CHRM1, DYRK1A, BIRC3, PORCN, IGFBP3, PSMB8, CYP26B1, PAOX, DAPK3, MAOA, FABP4, NLRP3, GYS1, SMO, PSMG3, SRC, ENPP1, PREP, FASN, GCGR, DSTYK, CPB1, LGMN, CBX4, DDO, RBP4, ACP3, PRSS3, SRD5A2, TNFRSF10A, EP300, PDE4D, HSPA1A, CP, HCAR2, CDC45, PLCG1, ADRB3, GABRR1, GBA2, MMP13, RPS6KA1, CYP19A1, SHH, MC4R, SLC47A1, XIAP, CLK2, PAK2, LCK, LIPC, TLR4, HLA-A, F9, AMPD2, ASNS, PLG, GALR3, TBXA2R, ULK1, SSTR2, NR1D1, DNM1, ADH1B, SLC5A7, MAP3K12, CES1, CCR2, SLC2A1, PRMT6, PLA2G5, TRPM2, METAP2, GSTP1, KLK1, CFD, ABCB1, CCR8, EPHA5, GSTK1, ENPP2, NPFFR2, NFKB1, EPHA6, CA4, PRF1, GRM4, CTSD, HSD3B1, KDM1A, CHRNA3, HSD17B1, PPP1CC, PTGER4, SIRT1, PRMT8, EIF2AK3, HTT, AKR1C1, PNMT, SAE1, BACE1, MMP1, EZR, CYP1A1, ZAP70, ALOX5AP, FEN1, CYP2C19, BDKRB2, MMP9, ASAH1, MARK1, NPY5R, SIRT2, DNASE1L3, SRM, MAPK1, CBFB, SLC6A15, ACKR3, CRHR1, S1PR1, PTPN2, MMEL1, MTNR1A, SLC19A1, HDAC8, ABCC9, CSK, KCNA5, PDE1C, POLL, MAPK8, RARG, SELL, PDE1B, FFAR2, CECR2, GRM1, OPRM1, VARS1, ADRA1B, MAST3, PLA2G4A, RARS1, EPAS1, LDHB, CALM1, CSNK2A1, GLRA1, PLA2G1B, CISD1, CA9, PBRM1, DAO, LARS1, BRD3, P2RY11, PHOSPHO1, FRK, ADH1C, PPM1B, PDE6A, NTRK3, MAP2K3, PAK4, MBD2, CDC25B, P2RY4, GIPR, CHRM3, ADRB1, CBR1, FDPS, NEU3, ME1, ANPEP, HAO2, TRPC6, GABRA2, SLC6A3, RPS6KB2, DNTT, CPB2, EPHB2, MELK, MAP2K4, OPRD1, NOS1, ADAMTS5, CMA1, GALR2, SLC28A2, TNNI3K, RORC, ADORA3, SLC29A1, CTSH, ADAMTS4, PGGT1B, NQO2, VCP, PDF, GALR1, NPBWR1, BAZ2A, CDK1, LAP3, STAT5B, STK16, PTGER3, TNKS2, MAPT, DRD2, MMP17, BBOX1, HSD17B3, GAK, CXCR4, POLH, PTPRF, MX1, CBX7, ADA, MKNK2, MDM4, CTSK, PDE11A, HSD3B2, MIF, TRPV4, NPY1R, GHRL, IRAK4, DUSP3, IDE, ADK, NOX1, MPI, KCNN4, PIM3, PDCD4, CTBP2, ACHE, DTYMK, HPGDS, ALPL, KDM4B, PDGFRB, MAP2K1, GABRA5, NR5A1, PTK2, KAT2B, CPA3, PYGB, CA14, XDH, IGFBP6, SLC1A2, ROCK1, CDC25C, IKBKB, ADCY1, COMT, PPARG, POLG, AHR, F13A1, FPGS, CCR1, PDGFRA, CNOT7, PDE7A, AKR1C3, FGFR3, CYP17A1, AMPD1, GRK1, KEAP1, PRKCQ, CYSLTR2, ALB, EIF4E, PPARD, RIPK2, SMARCA2, RORA, TK2, NUAK1, SLC22A6, CEL, MAG, MCHR1, GPR88, SCD, ALPG, OPRL1, ALK, OGA, CD81, ILK, PDE7B, ROS1, RPA1, PRMT3, SLC47A2, JAK1, PYGM, BIRC2, TNKS, TTR, ALOX5, ALOX15, LGALS8, AKT2, GNRHR, CASR, SPHK2, MTTP, PRKCB, SLC6A1, PRKACB, ODC1, SLC10A2, EPHB1, ABL2, FABP1, PDE6D, PROKR1, FUT7, ACACA, REN, LIMK2, JUN, PLK4, GART, SLC18A3, CYP1A2, IKBKE, SLC6A12, AGTR1, SCD5, MAP3K7, F2, GRIK1, HTR2A, STAT6, USP10, OXTR, ABCG2, CAPN9, CYP2C9, USP13, CA5A, PTGFR, NOX4, TYK2, UTS2R, HTR2B, RAP1A, MAN1B1, NUDT1, CNR1, CA7, F2RL3, CAPN2, CTSF, ENTPD2, ITGAL, PGF, SLC5A2, EIF2AK2, ADH4, PDK3, MPEG1, PTPRC, FLT3LG, EPHX1, KMT5A, ELANE, DPP9, PTPRB, CASP6, KCNN2, ATM, CDK13, SLC9A1, KCNA3, KDM5A, LGALS3, MLNR, RGS8, DRD5, MCL1, CSNK1D, TGFBR1, LIPG, ECE1, ADRA1D, RGS4, APP, MAPK13, CLK1, GSTA1, ITPR1
